Paper: PMC9813851
Source: Rummagene, which extracts columns of genes from supplementary tables. Genes are given as human symbols even where the study used another organism, and not in the table's order.

Column: Data_Sheet_2.xlsx-Supplementary_Table_S03-Unnamed_9
Caption: across 19 overlapping individuals, indicating confidence in the accuracy of SNP calling from serum (**Supplementary Table 1**)  Click here for additional data file
Genes (54): TRIM44, MLYCD, ELK3, TLE1, EPB41L3, HDAC4, PEX3, PDLIM5, CYTH4, TAB2, SCARA5, RUNX1, MKI67, PHLDB2, ZNF28, PFKFB3, NDRG2, ZNF521, PTPN14, ANK3, TBC1D32, ADAM12, CTNNA3, PDSS2, SPRTN, IZUMO3, WNT4, L2HGDH, MOCS2, LHFPL6, DNAI2, C1orf94, CASP12, APC, SPMIP7, FOXF1, ZNF648, GALNT18, GALNTL6, ZPBP, CAB39L, HRK, TMEM247, NPS, ANKRD12, OSGIN1, AXIN2, CNTNAP5, WFS1, STARD13, CCN6, PFKP, CHFR, TRPM8

Column: Data_Sheet_2.xlsx-Supplementary_Table_S04-Unnamed_9
Caption: across 19 overlapping individuals, indicating confidence in the accuracy of SNP calling from serum (**Supplementary Table 1**)  Click here for additional data file
Genes (38): PHLDB2, ZNF28, CNTNAP5, MKI67, ZNF521, CTNNA3, SPRTN, GALNT18, ANKRD12, TLE1, RUNX1, CHFR, NPS, HDAC4, ANK3, TRIM44, PFKP, PDSS2, DNAI2, IZUMO3, C1orf94, WNT4, STARD13, OSGIN1, ZPBP, AXIN2, PEX3, WFS1, MOCS2, L2HGDH, TAB2, CASP12, APC, PFKFB3, ADAM12, SPMIP7, PTPN14, TRPM8

Column: Data_Sheet_2.xlsx-Supplementary_Table_S05-Unnamed_9
Caption: across 19 overlapping individuals, indicating confidence in the accuracy of SNP calling from serum (**Supplementary Table 1**)  Click here for additional data file
Genes (137): TCERG1L, MAP2K5, PRCP, TRHR, RBMS3, OPA1, ZNF556, PPFIBP2, EGR2, ACTA1, WNT4, OSGIN1, SLC7A1, CNTNAP5, SPOCK1, CPLX2, DACH1, SUMF1, TRIM44, BRCA2, AXIN2, HDAC4, CTNNA3, TPCN2, IGF1R, ZNF765, CDH18, MKI67, LRFN2, EHBP1, DLC1, TBC1D8, PFKFB3, TMEM247, RELN, ZDHHC2, POLR1D, CGNL1, ANK3, RIMBP2, CDH4, GPHB5, HS3ST2, SLC24A3, HMX1, UBL3, SOBP, BID, PDSS2, ANKRD12, HSD17B2, SPMIP7, TENM2, ZNF521, GNAO1, STARD13, DNAI2, GALNT18, FRMD6, PTPRZ1, TM9SF4, CHFR, APC, RFX7, HRK, SMC2, TMEM182, YPEL2, CRISPLD2, GAK, SSBP1, FAM186A, ATP6V1E2, FOXF1, NAALADL2, KCNJ3, MMP25, L2HGDH, PPP1R42, PLEKHD1, TFR2, CDK14, GRID2, TRPM8, RICTOR, PHLDB2, PIK3R3, RP9, ROBO1, TLN2, PRIMA1, EXT1, MTUS2, GRIK2, TAB2, TAFA5, R3HDM1, SNRNP70, ZPBP, CCN6, UVRAG, SPATA17, IZUMO3, SLITRK1, KIF19, ZNF28, PDLIM5, MOCS2, NPS, ASIC2, HOGA1, ADAM12, PGC, KLHDC7A, PEX3, DYNLRB2, NIM1K, ZBTB7C, BRINP1, KCTD7, TMPRSS4, NXT1, FBXO8, ATP13A4, FRS3, MTCL1, CBLB, RUNX1, RSL24D1, LINGO1, OR10Q1, C1orf94, PPHLN1, TNXB, TTC28, ABCB11, STUM

Column: Data_Sheet_2.xlsx-Supplementary_Table_S06-Unnamed_4; Data_Sheet_2.xlsx-Supplementary_Table_S11-Supplementary_Table_S11_Traits_of_vascular_aging-associated_genes_reported_in_the_GWAS_catalog
Caption: across 19 overlapping individuals, indicating confidence in the accuracy of SNP calling from serum (**Supplementary Table 1**)  Click here for additional data file
Genes (44): TLE1, CASP12, HDAC4, APC, OSGIN1, TBC1D32, RUNX1, STARD13, ANK3, ANKRD12, CNTNAP5, TRPM8, WNT4, IZUMO3, MKI67, CTNNA3, ELK3, PTPN14, TRIM44, ZNF28, SPRTN, EPB41L3, L2HGDH, ADAM12, PDSS2, ZNF521, TAB2, DNAI2, MOCS2, ZNF648, AXIN2, PEX3, NPS, PFKFB3, PFKP, SPMIP7, WFS1, ZPBP, PDLIM5, C1orf94, PHLDB2, CHFR, GALNT18, CAB39L

Column: Data_Sheet_2.xlsx-Supplementary_Table_S08-Unnamed_3
Caption: across 19 overlapping individuals, indicating confidence in the accuracy of SNP calling from serum (**Supplementary Table 1**)  Click here for additional data file
Genes (13): GOLGA3, ZNF320, ZNF84, ABHD10, CHFR, ZNF600, WFS1, ZNF468, PRKCA, ZNF605, ANKLE2, ITGA2, CDC42

Column: Data_Sheet_2.xlsx-Supplementary_Table_S10-Unnamed_3
Caption: across 19 overlapping individuals, indicating confidence in the accuracy of SNP calling from serum (**Supplementary Table 1**)  Click here for additional data file
Genes (7): PTPN14, TAB2, RUNX1, PFKFB3, ELK3, HDAC4, TLE1
